Paper: PMC4129625
Gene lists read by software from the paper's tables and supplementary files (Rummagene). Names were converted to human gene symbols, whatever the organism studied; row order is not kept.

Column: fphar-05-00190.nxml--Unnamed_0
Caption: in BALF in the severe airway inflammation model compared to the mild model (Figures **6**)  Chemokine and cytokine concentration in broncho-alveolar lavage fluid in the severe airway inflammation modelIL-10IL-12p40IL-1bIL-2IL-4IL-5IL-6IL-9IP-10KCMCP-1MIGMIP-1αRANTESTNFα
Genes (11): IL6, IL5, IL10, CXCL9, CALCA, IL9, CCL5, CCL2, IL4, IL2, CXCL10
